Paper: PMC12721125 (part 34 of 164)
Source: Rummagene, which extracts columns of genes from supplementary tables. Genes are given as human symbols even where the study used another organism, and not in the table's order.

Column: peerj-13-20467-s006.xlsx-c5_go_v2023_2_Hs_symbols-Unnamed_86
Genes (1654): SREBF1, GOLT1A, NEDD4, LSM14A, PHB2, GNG5B, MCF2, HESX1, BMAL1, COX4I2, CCDC22, TEX15, LRIG2, MTG2, MAK16, CLASP1, TFIP11, TPI1, SRSF5, PHF10, FUOM, AUP1, MT-ND4, CBLB, IFNL1, EFEMP2, IL4R, UGT2B4, NAAA, SULF2, CASR, MYOC, H3C4, ANO6, CCL24, CSF2RA, PTPN2, SNCA, DHX16, MTM1, BIRC5, HMGB1, C1QTNF3, EGR3, ERVW-1, CFAP126, B4GALT1, FADS2, PKD2, PLA2G1B, GJB2, CKS2, DHX9, P2RX7, EXOSC1, DDX39B, CTNNA3, GBF1, KDM1A, EP400, MIF, VAPB, CNOT3, HLA-DRB1, HSPA1A, CD22, BUB1B, RIGI, CBLL1, E2F1, CHCHD10, PPM1N, PYY, GPAT4, ODAPH, ELOVL2, PARK7, ARHGAP32, PDE12, BTBD18, CASP14, EXOSC3, IZUMO1, BOK, CNEP1R1, P2RY4, BCL9, ASB4, ATP1A2, HTR3D, CTBP1, SIRPG, PYCARD, GIT2, FARP1, PTPN9, H3-3B, RAD23A, OSBP, RNF168, SRC, VPS26A, CREBZF, SDHAF3, SPEF2, EHHADH, ZNF385A, EZH2, TRIB1, EDEM2, ATP1B1, SLC8A2, CER1, CD79A, LEP, PRKD1, ST3GAL6, ATOH7, CALCR, DEK, SACK1D, DKKL1, FYN, CDC42EP4, JUP, RALA, GYS1, CCBE1, FOXC1, TNPO1, PLEKHM1, KIAA0319, LIMA1, RBP5, DUSP1, KARS1, H1-4, SCARB2, TAB3, HAMP, NKX3-1, SEPTIN10, CDT1, SDHA, SLC2A10, MAP4, DENND4C, TNFAIP3, CDK19, NSMCE1, SLU7, ATXN7, MCU, WNT1, VPS35, FRMD4A, GREM2, RPL31, GNG7, IL6, MEN1, SCN4B, DLG1, CYP7B1, EPB41L3, GLRA1, SLC25A32, OR11A1, SPTBN1, ITGA5, PGAM2, SPHK1, SNX5, EEF1A1, RRM2, RARA, SLC22A8, SERPINA2, CLDN8, ORC3, TLR4, ARID1B, SLC9A5, KCNK5, SAG, SPAG8, CNGA2, CALCA, KCNJ13, SCNN1G, CASP2, SLC1A1, SMARCC2, LURAP1, EIF5B, MFSD2A, RNF10, DEFB130B, FOXN4, SHANK2, FMOD, NOS1, POMC, USP17L24, USP3, AKR1C2, NAA80, PRLR, GDF7, FAM162A, GLYAT, AP2A1, CLCN3, STX1B, CCNO, SLIT3, WNT2B, PTX3, MAGI2, SHLD3, GBP5, LPIN3, MAN2A2, CHRM5, HAP1, KCNQ3, MYL12A, PKD1, IHH, RSBN1, IQGAP2, ING2, CSPG5, STAT5B, IFT80, TYMS, TUBA1A, CTH, LRCH1, TRPM7, CD28, GPR27, EGLN3, GPHN, ARL2, PLXNB1, CCL4, ARRB1, SNAI2, GDF10, DNAI1, SHH, FOXO3, YEATS4, ARHGAP45, HSP90AB1, PRKAA1, IFNG, FUT7, CD38, EPHA4, TNFSF11, SCLY, MAPK3, HAPLN1, PKHD1, CUL9, APAF1, CHD2, NLRP4, PRNP, TRPV1, PPP2R5A, SMPD4, NOS2, MAP4K4, B3GNT9, VAPA, DDX60L, YTHDF2, TNFRSF14, GLMN, DMD, KLK7, CSMD1, HSPB1, FGA, CDKN1B, KIRREL1, BAIAP3, SSC5D, TYK2, MTSS1, GNPTG, NDST1, USP29, RAB12, BCL2L1, RUFY3, PDE4B, RRP8, GJC3, AQP9, PLAUR, IQGAP3, F2RL1, BLM, MITD1, PPM1J, RBP4, TOP1, USP7, MAPK8IP1, SCX, ATG2A, DNASE1, GFAP, RBMY1B, MPV17L, CCDC39, PFN4, CX3CL1, MARS2, GPNMB, IL12RB1, STX4, KIF11, KDM8, DCTN6, GNL3L, HMG20B, KCNJ5, XRCC2, CD83, TBC1D17, DYRK2, CYP1A1, CERS3, SMAD5, PCSK9, AP3S2, MYO1F, ATP9A, GPRC6A, MOG, ATP6V1D, APOD, SERPINE1, CHST12, HDAC6, WNT4, SCD, SLC25A4, MECP2, FGF12, KCNK15, CCNB1, CCL19, MYH9, TSC2, GAK, ST3GAL4, CMTM7, LRRK2, BAMBI, RECQL5, ZEB1, SPI1, KCNV2, METTL21C, EPO, EGF, PLIN3, COL12A1, BMPR2, MFGE8, SELE, CST9L, CHCHD1, SEMA5B, IFT172, ADH4, BST1, DIABLO, GPD1L, PRKCG, LAMTOR5, EPHA7, CBFB, MCOLN3, CNTN6, CLEC7A, CYP4F2, SLC37A1, SLC8A1, SVIL, RNF26, NGFR, HCK, UBQLN4, ANG, ITGA8, CDH2, CXCL12, CDKN2A, CRLF2, SESN2, CDK5R2, NUDT7, P2RX1, DGKD, APBB1, SIRT2, CCL21, CCND2, FGD5, ICMT, CD84, ARF6, NRP1, STAT2, CRHR2, NKAIN2, FBXW7, GRM5, SEC11A, CELA1, PPP1R3F, PRKACA, PPP1R16B, NXF1, SYT8, ARHGAP33, FAS, EXOC3, NUP98, TIFAB, LHX1, NIPBL, PPP4R3C, CXCL13, PIBF1, VAMP3, WNT5A, NUPR1, CTAGE9, CXCR2, ADH5, SEC16A, HYAL3, CGA, LPGAT1, SFTPD, HFE, WWP2, INSR, ATP8B3, CEP78, UPP2, BECN1, SLC12A8, EDN3, MICU2, LYN, CAMK2N2, SGIP1, SOX13, TXN, IRAK3, PAX8, TNF, KANK1, METTL21A, RSAD2, LRWD1, CCR7, KDM4A, CD74, SLC2A5, HDAC3, ZNFX1, NXN, COBL, FGF6, SOD1, GM2A, HDAC8, IRF1, BRAF, TRIM28, CD151, ATP5MC3, CYFIP1, FZD3, PEPD, FOXL2, DENND1B, GHRH, SMAD7, TRIM5, ECE1, MRPS2, CASQ1, ARPC5, HEPACAM2, MMP2, CNOT1, CHP1, ECHS1, NUS1, NPR1, ITCH, KMT5A, HAVCR2, ATG12, EPRS1, MRPS12, CKAP2, DAW1, PLCG2, SRGAP2, CRY2, MICA, ARL6, GSPT2, RGS2, NLRP3, HTR2C, PPARG, PTPRG, GPAM, SLC22A4, DLG2, NFKBIZ, APLNR, CD44, EGR2, AP4M1, KLF10, ENG, AP4E1, ONECUT1, IFT46, LAMP1, RFLNA, NFE2L2, CRHR1, PGLYRP1, STAT1, CPXM2, CDH13, LPAR4, SLC46A2, ANGPTL4, TADA2A, ASPSCR1, MYL3, IDI1, LATS1, FCRL3, JAGN1, HNRNPU, COPZ1, CYSLTR1, MT-ND3, CLNS1A, OTUD5, SOX17, SLC9A1, ATP11C, H3C7, COL27A1, BAG3, UPF2, PTPN6, BRSK2, NOTCH1, GDF9, PTPRS, BLOC1S6, CHMP2A, KCTD13, CARD18, SLC26A9, NEDD9, AQP1, POTEJ, DISC1, CFAP47, SELENOS, SCAMP4, RIMS2, RFPL2, FUT8, PTCH1, REXO2, RBBP4, PLCG1, PARD3, TAPT1, SIRT1, PLPP2, CLSPN, FZD6, SPINK1, RTN1, LRP2, NDEL1, WFIKKN2, MTOR, SDHB, RDH5, HEATR1, IL1R1, HYAL2, HERPUD1, FLG, NDUFS5, MADCAM1, SLC4A4, HOXA4, ATP7A, BAX, IL18, ARHGAP21, WAC, USP18, PRKDC, DIP2A, DEFB4A, CCL20, OR10K2, HAX1, GEN1, OR6B2, MAP2K4, SPAG9, LMOD3, RAB27A, IGFN1, ATF1, MLLT1, NSMCE4A, PTPRC, DRC4, BCR, SLCO2B1, KLKB1, PAFAH1B1, TBX15, DAB2, KCNC2, FBXO45, ATP6V1F, RAB8A, TSFM, FOXE1, LAMTOR2, APPL2, MYH3, CHRNA9, STAC3, CD2AP, DLD, DTD2, PTH2, TACR3, MSN, DLX2, PKN1, LAMTOR1, PPP2CA, HAND2, HDAC4, VIPR2, CCR2, PINX1, HNRNPR, PLA2G7, STX7, PLA2G4E, PTPRN2, CEACAM5, CIZ1, CAPN3, FTCD, HSPD1, RC3H2, GLUL, SPAST, VIL1, DDX19A, GYG1, IL2RA, PLXNB2, CDK16, CXCL11, EXOSC9, ATM, PLN, GNAT3, GFM2, SKOR2, OGA, MTHFD1L, LYST, ZP3, CREB3L1, ZC3H12A, AVPR2, OPTN, SYNGR3, TBC1D30, CRABP2, GTF2A1, PINK1, SYK, KAT5, TMEM38A, UCN, INS, GJA5, LIPA, TESC, CRYGS, PHF5A, MED17, S100A13, EPPK1, PNMT, FKBP1B, IL27RA, TUBB4B, PTK6, RSPO2, GRIN2B, H2BC1, MASTL, KDM5B, PRKACB, EPB41, NAIP, TRIAP1, NMD3, BEX2, NPPB, BAZ1B, IL4, PRRT1, DAAM2, APBA1, KIF3B, ZGRF1, SNX10, DHFR, ANXA1, ATP10B, PRKCZ, BDNF, CAMK1G, RAET1G, WDR11, INPP4A, FZD5, TBX1, CYP2F1, KCNAB3, MYPN, RIF1, ARHGEF10, ZMIZ2, F2RL2, PLS1, POLR2F, CXCL5, STAT6, TTR, COL5A3, PLCH2, PRMT5, LRRC32, TSPO2, CA4, ATP5MGL, ARID4A, ATP5MF, IGF2BP1, CITED2, GRIP2, GDF3, TSKU, APOB, OSR2, WDR43, UMPS, BSN, TIMM8A, PFKFB1, CAMKK2, ZNF675, ERBB2, MAD2L2, EIF2S3B, SLC32A1, KAT2A, CLCN1, TIAL1, KCNC4, SPINT2, MDN1, LMTK2, CD5, LRRC10, CALM1, PIR, PLPPR4, IFT52, CDH23, ARHGEF28, FGF21, KRT82, SYMPK, ATP2B4, SCN2B, NLGN4Y, NISCH, ST3GAL3, HOXA5, RPS16, ARHGAP11A, PPARA, ZDHHC3, SCAP, FRMD7, KLF7, CCNA2, CPNE7, PSMD10, GBP2, CDKN2AIP, COL2A1, ETV6, GAS6, DUSP10, CDC42BPA, OBSCN, DIXDC1, ATP6V1H, CREB1, RFX6, FOS, DVL3, ITGB3, VANGL2, APOBEC3H, CACNG8, APOA2, LTC4S, ENOSF1, SNAI1, SLC26A11, TMED10, SPTB, CYBA, CD46, CIAPIN1, IDS, CASP9, BEND3, RUFY4, DEFB114, CHN2, TTBK1, JARID2, ATP6V1G3, TRPV2, BRMS1L, RHBDF2, PDIA3, PDE2A, NOG, TCEA1, GJA10, SIX4, PAIP1, CST4, MTDH, C1R, SESTD1, SLC12A2, DCAF13, SIRT4, OAS2, PF4V1, OR1F1, ESRP1, CCDC88A, CELF5, VEGFA, EHD3, DCX, MRPS11, COL1A1, DDI2, COPS5, CRTAM, CMA1, SAMD1, PRKCD, PTGS2, CTSK, RETREG2, MICALL1, HLA-A, SLC7A5, IL1RAPL1, GATA3, H4C16, CTNNBIP1, KRT6A, GINS2, ATP2C1, APC2, NR1D1, CORO7, UFL1, BAIAP2L2, INSM1, VPS36, TBC1D7, CRTC3, RTRAF, ATP2A3, PLCB1, STK39, MVP, ASCL2, EIF4E, DHX37, NF1, FGD4, PJA2, CARTPT, PLA2G3, SLC28A1, KIT, BIN3, PHACTR4, BTRC, TRIM31, MBTPS1, FBXO7, NCDN, WT1, DGKQ, GNAL, TPP1, NEK2, RNF8, NAB2, SIRT7, GNB1, SLC38A9, SETDB2, FGF10, ARG1, PITPNM1, TFR2, HNF4A, IQSEC2, OR13G1, CYRIB, DAPK3, PSMC5, SDE2, INTS3, AP2A2, MAPK1, TYR, ZDHHC2, KRTAP6-1, GOLGA8O, LBX1, PYCR1, DYNC1LI1, NUP133, PTH, SLC25A22, PTK7, INPP5K, CD9, OTULIN, USHBP1, NPPC, FGFR2, PPP3CA, VDR, NMBR, AKT2, CDKN2B, OAZ1, CYP19A1, CARMIL1, FITM1, KCND2, MAP1B, CHST6, DOP1B, SFRP1, SLC9A7, ZIC3, SEC61A2, ATP5F1A, DEFB118, AXL, METTL18, CCND1, CTNNB1, DDO, STAT3, BRCA2, GRAMD1C, SALL4, NECTIN1, SNAPIN, PDGFA, SDC4, CSDE1, EGFR, MAPK14, CATSPERB, FYCO1, CAPN1, BCL2L11, SREBF2, SYF2, FXR1, RAB6B, EDN1, GNA11, BCL2, NOCT, GOLPH3, CLDN18, POLD1, CDC26, EXOC8, KRTAP4-9, MCRIP1, EIF5A, NUGGC, PAFAH1B2, SEC13, MAP3K3, SMARCA5, DUSP19, DRD4, GSTM3, CBY1, DRD3, POR, C1D, GFRAL, IDE, GDF6, IFT122, SKP1, SON, ARHGEF2, BRAP, SMO, TNFSF14, HPN, KIF18A, REG1A, SGF29, CACNG3, ATP6V0A4, SH2B2, SURF1, CDH12, APOH, KCNG2, MKKS, BMP4, MRLN, CBX3, FGL1, RPL27A, FAF1, SEMA6A, SLC27A4, TRPC4, EXOC1, METTL3, MEF2C, ARFGEF1, GPI, ASPDH, CREM, CIB1, BPIFA2, PCID2, CNIH2, CENPP, CAMK2B, CHEK2, EIF2B5, NPHP3, RBM15, SEC24D, MYO15A, USP19, CALR, KCNE1, NLRX1, COL4A2, LLGL1, PLEC, MOCS3, CYP2B6, CTR9, PEX19, CYP2W1, OR51E2, DDX49, CD3G, BSX, MARF1, ATP5PB, EPN3, HLA-DRA, SEMA4B, GIGYF2, TTK, SOX9, CACNG2, PALB2, PDGFB, MT-ND2, CDCA8, NKX2-5, CD33, PP2D1, LIF, GPAT3, REG3A, CLCA2, SLC61A1, MAGI1, IL10, NUP188, BEND6, APOBEC3A, CCT6A, HTR2B, CHSY3, LCK, RAP1GDS1, RELB, NALF1, MCL1, ATP9B, KHSRP, ATP6V1B2, DLX1, FN1, CD36, CPEB2, SLAMF1, ATP6V0A1, TBX20, CD1C, ATP5PO, CHD7, CNN1, PDC, ITIH5, GSN, EREG, YWHAH, FGF1, TAF11L14, ARNT, SMAD4, TMEM79, SLC6A9, LPCAT1, CLDN15, BMPR1B, TBX5, ATP13A1, FLT3LG, DGAT1, CHRNB4, OGDHL, DEFB126, PDE6B, TRMT6, CASC3, MARVELD3, CHST5, GGA3, STX1A, PTTG1, MYC, CACNB4, CSNK1A1, NDE1, GREM1, PHKG2, NOS1AP, LHX5, OPRK1, CDK5, OFD1, IK, ALDH1A1, ASPH, MGLL, RPL18, CAMSAP3, EFNA5, MOSPD2, SIRT6, DHRS7B, CARD14, ARHGAP4, PIK3C2A, ISG15, KCNQ1, HLA-DQB2, PRKG2, NR2E1, LTO1, HSPA1B, PRDM14, SMAD3, IL10RA, PRX, RHOA, PIGM, GCG, TLE5, HIF1A, ATP5F1B, BNIPL, TUBA1B, NUP58, CLCN4, NLGN1, NEUROD2, GRIN1, SBK1, BCL10, CD40, HOXD11, MMP3, SHOX2, TP53, EIF2B1, MAFG, TNFAIP2, BDKRB1, GNAI2, KYNU, IRS2, KCNQ5, HRAS, ERN1, ANAPC16, OCLN, CHRNE, MED1, FZD9, C5, IL15, HARBI1, BCL2L10, G3BP1, ACSM3, FBXL5, SYN1, CATSPERT, NUCKS1, ATP5IF1, TNFRSF1B, CACNA1E, PLK1, TBX3, FKBP1A, KCNB1, NDUFS4, LCLAT1, RAB2A, CLC, PIK3R4, EXTL3, GATA1, TRIM46, SOX10, KDM6B, E2F8, CD3D, SLC19A3, DNAI4, EFNB2, TXNRD1, XAB2, CCL8, LIPT2, MIOX, GNGT2, ACSS2, KIF23, BCHE, PPP4C, WNT7A, FOXN1, FPR2, GOLT1B, OTOP1, KDR, METTL16, SH2D3C, DNAJC30, TARDBP, SH2B3, BDKRB2, SURF6, PML, ZFYVE1, SLC13A4, RTF1, TMED7, EIF4G1, KIF1C, CHMP2B, NUP88, PROX1, IMPA1, NSD2, CHMP1B, EDN2, ATAT1, CYBB, GPX5, SLC25A18, TAF11L12, SASH1, DAPL1, JPH2, DMRT1, EEF1E1, SS18, TLR6, MARK2, MUL1, GPX1, EFNB1, FMN1, GPER1, TNC, PTCH2, F2R, SOFU1, TRMU, BRD7, RAP1A, TAF4B, RNF5, FBP1, KHDC1L, IL13, CYTL1, TGFB2, ATP11B, ICAM5, SEC22B, GPX3, LOXL2, PLIN5, ARRB2, CCL3, NEK11, TACSTD2, PIAS2, PDGFRB, RIMS4, ARL1, HMGCS2, BCL6, TOGARAM1, NECTIN3, LIN54, FBXO5, RNASET2, EP300, GSTP1, RAB20, MDM2, SCN9A, NDC80, JAK2, MYD88, ASH1L, WDR1, DOC2B, PKIB, EDA, KBTBD2, EGR1, SLC26A7, GCLM, CA11, GALR2, RPP30, GRN, ATXN3, BBS5, CDC42, SYT2, TIMM9, CASK, AKT1, GSTA1, RAB11A, CHRNB2, ARPP19, DCUN1D2, OSBPL5, PIGS, CHST9, RDH14, URI1, PTPA, GOLGA4, RNF180, TGOLN2, AQP5, CDK4, UBXN10, ELOVL6, SLA2, RC3H1, PNRC1, DAB2IP, TCF7L2, FGFBP3, ZCCHC17, CAPG, SPHK2, NDUFA7, GLDC, FSCN2, FLNA, SLC6A17, F11R, STXBP6, P4HB, CLEC3B, RPS6KA5, EPHB2, ATF3, ITGB1, GRIN2A, INHBB, LGALS9, FKBP2, ZC3H7A, SESN1, PIGL, ARF4, IGHMBP2, NOP53, CDKN2D, NDUFA12, RNASE11, PPCS, MAVS, ZC3H14, MYORG, IL5, DCP2, AUTS2, PRELID1, ATP1A1, NDUFAB1, CDH18, STMN4, ISL1, TMEM161A, TTC36, EIF3E, CHEK1, CH25H, TRIM58, AK3, FGG, DOCK10, ERCC6, PLAU, COL11A2, VIM, CD81, APOE, ARL8B, SPNS2, GHRL, CADPS, BYSL, CLIC3, HSD3B2, SLC18A1, STRIT1, ATP6V0C, GSDMD, BCL3, BCAR3, GJA1, NTRK2, HSPA8, KIF22, BAG6, VPS54, CALM3, CD24, CALHM1, MX1, RNF19A, EXOSC8, GRM7, PITX3, LTA, IDH3A, LRP5, FERMT2, AVP, SOD2, IPO5, VPS4A, VASH2, SLC7A8, COL4A3, ARPC2, HES1, TRMT61B, EFHC1, FLCN, SLC12A4, TRIM25, TNFAIP6, CFAP418, EGLN1, GATA4, CXCR4, ANXA9, DOCK5, CX3CR1, TREX1, G6PC2, ASCL1, PDE4D, ATP6AP2, PANK3, NPM1, NFKBIA, PCDH11X, CALB2, FASTKD5, NSG1, POMGNT1, IMPACT, BBS2, TP53I3, TSPO, SPOCK1, ZNF512B, CCNA1, C1QA, AKR1A1, PTEN, HDGF, NSMCE2, DBNL, GABARAPL1, MED7, BTBD7, PTPN11, TRPM2, THRAP3, IL20RB, RUNX1, EPX, CCNI, CAV2, ROCK1, RNF43, CUL4A, CSNK2B, ALOX5AP, HPCA, MMGT1, PPIA, TOPORS, CDK1, CNN3, BCL2L12, CAPZA3, ITPKB, CRNN, LRRC55, IL7, ARL13B, KIF14, BMPR1A, NDUFB9, FABP1, BRI3, SIAH2, C8G, MECOM, CCDC81, KCNIP2, TACR1, CEBPA, MRPS7, NOD2, CTCF, SLC46A1, CNN2, INPP5B, MCHR1, BCAP31, METTL25B, CASP10, CEP250, POLR1D, H3-3A, FGF9, OPRM1, SLC5A1, GUCA1ANB-GUCA1A, LRP1, ERN2, FBN1, P2RX4, BIRC3, DAPK1, DAP, DDX20, MIF4GD, SLX9, ARHGAP40

Column: peerj-13-20467-s006.xlsx-c5_go_v2023_2_Hs_symbols-Unnamed_87
Genes (1651): METTL21A, KCNJ2, DRD5, EGLN2, IRF4, GAP43, DCUN1D3, HSPB2, CDKN1A, TM9SF2, CALCRL, FGF2, BBS4, CASP4, GRB2, MYOCD, ATG3, ELMO1, CLSPN, NDUFA7, MSX1, TMED2, CSF1R, ARHGAP11A, CARF, PTTG1, DACH1, PPP1R3G, KCNK6, VDR, GPAM, CHST6, SIRT7, ERO1A, TUFM, GIMAP7, DGAT2, TRPV1, CDK5, EIF2B2, CHRNG, CDC123, ENDOG, MADCAM1, CASQ2, AUH, SLC25A26, KRT83, VEGFB, BOLA1, FGF18, TENT2, HSPBP1, FSTL1, PKIB, WASL, FRMD4B, EPHA2, ARL3, TTL, SCP2, SYT4, BTG1, COL4A3, CNR1, KCNG3, KCNH1, ARHGEF3, PTTG2, ASCL2, SRC, RAD17, TCAF1, RETN, COLEC12, ALAD, SRI, RECQL, CD3D, XPC, MRPL58, ORAI1, TBX1, CENPC, MEPCE, SEC61B, APOA4, PRKCB, KDM1A, CLPB, ORC1, FBXL6, BRINP1, MST1R, EXOC4, LHX6, LRP5, UCP2, CD1D, CEACAM6, SH2B3, PEA15, CTNNAL1, FAM169A, SNX10, ISL1, IFT140, TBX6, SLC26A5, OXSR1, MED8, TPD52L1, ARHGAP11B, TRAP1, RAB13, ATM, CTR9, EMC7, TAFA5, IL5RA, SOCS2, CAMK2D, SYNE2, ATP5IF1, PPP4R4, CEBPB, AZGP1, LPL, VPS8, CATSPERD, MRPS21, NUDT8, TRIM59, MYO18A, KRTAP5-11, CTBP2, DLAT, LRRC26, EP300, KAT7, DLG3, PHGDH, JADE1, CDC42SE2, RSBN1L, RHOJ, DHX15, CACNA1F, SESN2, CUL3, METTL18, CCDC134, SPTBN1, RTN2, NOS3, ARHGAP44, TNNC1, NVL, CCL11, SDHAF2, GHSR, PPFIA1, IFRD1, GRN, WNT11, GIGYF2, ATP6V0C, SCN5A, CHRNB2, BCCIP, P2RY1, RIPK2, PKD2L1, NR0B1, RAG2, GATA1, GOLT1B, ROCK2, GDF1, MT3, ATP10D, MYB, APOBEC1, INPP4B, HSF1, DGKZ, CCND2, RDH8, ATP13A4, HBEGF, EIF5, HMGB2, RREB1, IL12B, IRAK4, SIRT1, NUF2, FKBP4, NMUR1, HSPA1B, GABARAPL2, CYGB, DVL2, ZNF502, SERPINA3, DGLUCY, PGLYRP2, HTR2C, PLRG1, KNG1, LOC102724560, DAPK3, CHMP1A, MYO1A, ANKRD27, GPAT2, ELANE, ICE1, LIPH, ARID2, COL7A1, EIF2S2, NUP214, CDH1, ATF4, RNF112, FZD4, BRCC3, CCNG1, KRTAP6-2, PDE4A, SEH1L, DCST1, HTR2A, IZUMO1R, CACNG3, EGR3, OSBP, CYBB, DACT1, IL10, RPL28, CLN3, PIKFYVE, FBXO9, DAAM2, LDB1, TNPO2, RAB2B, KCNJ14, STAT1, HAS2, SNRPN, ARFGAP1, CISD1, RLF, GPER1, UFM1, PPM1K, BBC3, GPRASP3, CHCHD2, EPB41L2, TM2D3, KLK4, TIRAP, BCL2, SPNS2, PLIN5, HACD1, CSK, DYRK1A, DNAJA1, HLA-DRA, ATP5F1C, H1-1, EDNRA, SEC14L2, CDKN2B, PPEF1, CERT1, ITGA7, SLC25A38, IFT81, CCNP, GK2, MED21, IL12RB2, MRPS9, MPV17L2, NSMCE2, CTCFL, LMX1A, STAR, GEN1, APCDD1, SMPDL3A, MIDEAS, KIF4A, PODXL, CAMP, CHPF, CHMP4C, TRMT61A, PLS1, SACK1B, PASK, WNT9B, HAPLN2, SMYD3, CH25H, RBM15, CLRN1, PRDM15, NDUFB1, DKK1, IL7, TPCN1, DLL1, SYN2, ACSM4, CACNG4, MCOLN1, GPX6, RMI2, P2RX7, HDAC9, B3GAT3, AR, PKN1, CYP4A11, EPHA1, MXRA8, IFT52, SCN11A, PPP3R1, GTF2A1, PPP4R2, SMAD3, GLI2, RDH16, TACO1, NDUFC1, EXOSC9, SDHC, FOXJ1, ERGIC3, SDC1, IL9, SLC18A3, CNOT10, FRMD4A, KAT2B, WNT7B, KCNA1, CFAP141, EFCAB7, GUSB, MBP, IL12A, TOM1, RPP38, GCK, MTHFR, SREBF2, ATP5PD, ITIH6, GATA6, NLRX1, INPP5E, ATP5PB, FAF2, SH3BGRL3, VPS26B, TSPO2, CD81, IDUA, JCAD, NME1, PRKACG, H6PD, TRIM38, MRM2, NDUFS5, MGST3, TRAF6, NDUFS6, APBB1IP, BMPR1B, USP8, KDM6B, TCTN1, SP5, SDF2L1, SFXN5, TBX21, KLF2, BRD7, CDNF, SRGAP2C, SOX11, METTL26, TLR6, CA12, WNT2, CBX4, CXCR4, TEAD1, HOPX, YTHDF3, APLP1, CYP39A1, C1QTNF12, SIRT5, ARHGAP22, SOD2, MECP2, USP17L3, DAND5, GJD3, DEPTOR, DHRS3, CDKN2C, SLC34A1, SLC38A2, CDK1, IQSEC3, NAGLU, IL2, MAGI2, RDH13, CRY1, PLK2, ONECUT2, TP53, CHP2, BID, HAVCR1, INHBB, NSG2, SERPINF1, DAP3, ITGA6, IL15, P2RX2, MEF2C, RAP1A, ILK, USP38, FZD6, CRYBA1, COL3A1, RNF19B, DPP4, BGLAP, MFSD8, GPR17, PGLYRP1, APOBEC3B, WAS, CD226, ZMYND11, GSDME, INS, PCLO, SHMT1, CNBP, ECE1, GJA3, G3BP1, OGG1, INPP5D, ACSS3, CLCF1, B9D2, CRABP2, LIPA, IL10RB, CITED1, IDE, TENM4, CASP2, RAB32, BLOC1S1, PNRC2, DMD, CCL26, NKX2-2, ERCC1, CD74, KMT2D, MYL4, EDN3, PCDH8, MAFA, CPNE8, TXNL4A, PIK3R6, DRC4, EIF4G1, P2RY6, FBP1, HSPB1, CENPF, LAMP2, OLFM4, RAB17, PRKDC, HSP90B1, PLXNA3, TUBB6, CCDC85B, ATF2, CD274, TFAP2A, PDGFB, DAD1, DYNC1LI2, INSR, KMT2A, CCL5, GDF5, SPINT1, COL13A1, LYZ, C1QBP, TIMM8B, DDX5, GNAI3, TFAP4, RBP4, TICAM1, PDGFA, TXNRD2, SNAI2, FIGNL1, PYY, TUBB, EPS8, IL6, FSCN1, PREPL, GBA1, FOXN3, MIOS, BST2, MAPRE1, MMP7, SLC51B, TRMT9B, CPS1, SYT9, ALDOA, BMP7, SMN1, TNF, MYO1G, KCNQ1, CHRND, SLF1, MAP2K5, PIGN, MACROH2A1, VPS54, ALOXE3, KCNS1, LOX, VPS4B, NGF, NKD2, FCGR2B, BAX, NR2E1, MRM1, BNC2, EFHC2, RETREG3, DTNBP1, SEMA6A, FXYD1, CABP1, EDNRB, BMI1, ST6GAL1, NFATC2, IL2RG, ITGA8, MAPK1, C9, FN1, KCNK16, DCANP1, SHROOM2, NTF3, MERTK, PTH1R, CHRNB3, NR1D1, GJB6, SEMA6B, ATG14, SLCO3A1, VAMP7, CAPZB, CDH13, LYZL4, DTWD1, BMAL1, LRG1, CX3CR1, SLC28A2, RNF8, GSK3A, FUT9, SPAG5, TCIRG1, NECTIN3, SLC12A2, SLC8A3, ORC5, DNASE1L3, OR6B3, MYC, PRM3, GBP2, SLC25A2, HEY2, ASPH, SLC1A3, PINK1, ARID4B, GYS2, SIRT6, RFPL3, TRIM21, OS9, HYCC1, DOCK11, NETO1, RNLS, SLC4A5, MICALL2, RAB29, IL15RA, PCDH11Y, SRSF6, NKX6-1, GABARAP, SLC7A1, MBTPS1, LARS1, SOAT1, C14orf39, TRUB1, CARD16, ZDHHC20, CAPN10, RC3H2, LRP2, PML, EIF3F, DHCR24, MKS1, DMC1, MASTL, PPIL2, APOLD1, PLCB1, UBASH3B, STK36, RASAL3, KCNJ11, ATP2C2, CCNA2, IL1B, SIRT2, POMT2, SPHK2, IFTAP, STMND1, CLDN7, KCND3, PPIB, CYP7B1, ATP8B1, EHD4, EPHA7, CTSL, SLC46A3, AXL, CAMK2N1, TBC1D25, DAZ1, EGF, PLEKHO1, CRKL, EFNB3, RPL18A, ATR, DAPL1, ATP5F1B, KIF3B, TGFBR1, CHD3, ADH6, ILDR2, PTPRC, HRC, HDAC5, PLK1, SRPK1, H3C6, SMYD1, SCMH1, SRPRB, TLR4, POLR2L, TNFRSF11B, METTL1, IMPA2, BCL2L1, HEG1, GPR15LG, DRD4, PARP3, DUSP22, CALM2, CAPN3, GSTP1, ARPC3, HSD3B7, TLR7, POLD3, ANKZF1, MDM2, BLM, CD36, GRIN2C, TGFB2, GHRH, NEDD4, COMMD1, RNF10, GOLPH3, CCR5, RBPMS2, CDH19, ASB2, MAPK7, COPZ2, KCNJ8, PDE4D, RYR2, PTPN11, SLC12A5, PNLIPRP2, FZD1, DNA2, BOLL, FITM2, LAMTOR3, SLC7A8, TYRP1, NQO1, TGFB3, FAS, GPT2, MON2, NID1, INMT, FECH, ATAD1, ZC3H12A, IFT80, MT-ND4, AP4S1, PAX5, OAZ2, ZC3H7B, CAV1, PPARGC1A, BDKRB1, TSPAN6, TAF11L13, IER3, POM121C, BIN1, COL5A2, CCNI2, LGALS3, ATP6V0A2, CYP19A1, AP4M1, KDM4B, DSTYK, COL28A1, FGD6, GHRHR, MYO6, POLR1E, LGALS9, MBTPS2, MVD, EHMT2, CCP110, CPZ, EID2, IL1RAPL2, CBARP, H3-3A, USH2A, NUP153, SCNN1A, GINS1, AQP6, NUDC, SRD5A1, NPR2, GNG7, INPP5B, CENPQ, UBXN11, DLX2, NRP2, LDLRAP1, ARV1, TNFSF13, TFPI, ANO9, APBB1, EIF6, DDIT3, CARD8, OR10P1, RFLNB, NR2E3, KLK8, DHX38, SLC9A8, CAV3, HNRNPU, DNM1L, MAPK14, CANX, CD300A, DCDC2C, ATP13A2, DRD2, PANK4, CYB5R4, MMP8, IHH, SMARCC1, NXF2, MPP1, ARHGAP5, CXCR5, FGB, OR13H1, CENPA, RIDA, CR1, DENND5A, SOX4, AUP1, SMAD6, ATP2B4, KHDRBS1, UROS, HMGA2, DUSP10, GINS4, OGFOD1, BMP6, FGF9, C5AR1, NECTIN2, PALS1, COX5A, SKP2, PPARG, TNFSF18, INSRR, RPH3A, NKX2-6, PIN1, TJP2, ITGA1, MICU3, GRIN2A, GPR37, ARFGEF2, PDXP, ATP8B4, ALDH1L1, CD86, MAD2L1, MOXD1, FOXF2, PLCL1, PIK3C2B, SCFD1, RARB, LST1, DHX33, PAK6, TADA2B, ITCH, ITGB1BP1, RBP7, FSCN3, PRKG1, WASHC1, ZFP36L1, ARHGEF2, DYNLT1, EPO, PPL, BIN3, MTOR, CCND1, CYP2C19, CDC42EP5, ATP6V1H, RER1, IFT20, HGF, IRS2, PEX5, PRKCD, BCKDHB, EREG, MLST8, FAT3, ZCWPW1, ITM2A, CSN2, GBP3, IL27RA, LARP1, SYNCRIP, PLAU, TAF9, CXCL13, ATXN2, KLK5, PRKN, ESRP2, CTC1, SLC12A3, BRD8, BIRC5, CLU, RRM2B, GAS7, PIK3CG, OSBPL8, TUBA1C, KIAA0319, MAN2B1, DAG1, FAM53A, PRRX1, CCNB1, CD3E, CHGA, MYL6, BEX3, CDK5R1, GTF2A2, HOXA2, MAPK3, HES5, HOXA5, CD19, CD83, ADH5, IKBKB, TNIP2, NOG, MTCH2, DNAAF1, NUMA1, MICA, CERS4, HRH3, FGF10, EGFR, TBL1X, CHMP2B, NGFR, DCAF1, CLIC2, BFAR, CD160, MARVELD2, ICOSLG, PRKAA1, SHROOM1, KCNC3, CCT8L2, STXBP1, GNAZ, OBSCN, SEC11C, GAS6, EXOSC6, CHEK2, ATP6V0D1, ZDHHC8, USP44, AP3B1, CLCN2, SCCPDH, SLC22A5, EXOC2, CBLN1, EIF2B1, TRIB2, PRKAR1A, PARK7, ZIC1, NDUFA8, RNF19A, NFIA, GNA12, PIGT, MT-ND5, NME2, RAD23B, TDRD1, TBC1D3B, USP2, AK4, ATP1A2, MED1, SLFN11, TPPP, CELF6, DEFA1, STX3, CLEC12B, UCHL1, DLG5, MAP2K1, CNIH3, CTNNB1, TWNK, MMP9, GRK2, CEBPE, IL18R1, KIF18A, FOXO3, SHANK2, FAIM2, ESR1, VAV1, OR11G2, GLRX3, CRYAB, GNAO1, CDH3, HECW2, ECE2, CNGA3, PBX1, CKAP5, REG3G, CAND1, NUP205, SERPINB3, LRPPRC, ITLN1, SBDS, MAP1A, SVIL, BPIFB1, AP4B1, GH1, AKT3, NUDT16L1, RPS17, PLA2G10, VWCE, TGM2, CXCL6, OTOG, FCER1A, MSTN, CCL21, PRG3, GRAMD2A, CITED2, SFRP2, ST3GAL4, AKR1C3, ALPL, PGAM4, FSHB, PLAAT1, HLA-A, EGR2, NDUFA13, SLC37A2, SNAP23, DLC1, TUBA1A, TMEM38B, SCIN, CACUL1, JPH3, NOBOX, CEBPG, H3-3B, TUBB1, WDR33, YWHAE, SLITRK1, CREM, PLA2G2C, HLA-B, EIF2AK3, GYG2, UGT2B7, TBX18, SMARCD1, FA2H, SAT1, FYN, BCL9L, CD55, IDH3B, ERCC2, SLC12A9, CALM1, C3, ATP11C, PTPN6, CFL1, VEGFA, CST5, ERCC6L, IQGAP3, RUVBL1, RANBP2, TAF11L2, DEFB127, SCIMP, APLN, CUL4B, CCR7, APOE, STATH, ATP7B, BUB3, SLC11A1, CADPS2, KLHL41, HEXB, SLC9A1, SLC6A9, HIPK2, CDC42BPA, MFAP4, CD79B, FABP12, SLC22A9, PTAFR, PHOX2B, PROS1, ARPC5L, PTEN, SAMHD1, SOX18, BAIAP2, OPRD1, F2R, DRD1, NUB1, BTC, CMKLR1, RERE, CASK, CEP83, KIT, CDK2, CALCOCO1, H4C2, SLC7A9, ARRB2, NOTUM, BHLHA15, SNX17, FMN1, NFATC4, BMPR2, CATSPER1, CCNB3, LBH, CHD7, AP2B1, GP1BA, BBS7, SLC5A2, FUT1, KAT2A, DLX3, EZH2, CDC27, PDE9A, OSR1, IDI2, MAPT, RPH3AL, BARHL1, CCNB1IP1, MCUB, MAP2, VAC14, GPR68, CREBBP, OOEP, POU4F1, SLC25A46, MIDN, BLNK, TDG, CHST7, LRRK2, EPB41L5, ARF5, CLDN16, SNCAIP, DHX58, WNK1, ATP6V1G1, IL34, WDR47, CHERP, GPAA1, GABBR1, RSPO3, FMR1, CBLC, TCF21, GRIPAP1, CYP27B1, CNN2, RAB11A, RHOU, NLRC4, HYAL3, ASCL1, PRKCA, GNG2, CD47, PDC, CRK, C11orf65, SOCS1, ATP7A, TNFRSF17, BRCA2, ST14, ATP6V1C1, SCAMP5, BRK1, RAB44, APRT, TRAIP, TACR2, ECHDC3, PON1, GPAT4, UBE2D1, TSLIG2, FOXP1, TREX1, ENG, ATP2B1, UNG, TBX5, SUMO2, COL6A3, SLC17A1, GBP7, CSF2RB, TMED9, PLCG2, CADM1, H3C8, KDM3A, CLIC4, FBXO5, SEMA4C, BCL2L11, CXCL10, ARG2, SYT1, SLC39A9, SLC7A11, GTPBP1, MYZAP, CDC42BPB, NDN, ANAPC2, TBL3, KCNB1, WDPCP, BCR, PTPRN, CLOCK, PKD2, GPI, CNTN2, CAPN11, EPG5, RBMY1D, ATP5MG, RAP1B, FEV, ENPP1, KMT5B, FGF19, GSTM1, PLP1, SRF, PLVAP, DCC, LTK, CLCC1, CDH4, ARHGAP33, TAS1R2, VCL, SLC45A2, CYP1B1, ATXN7L3, ZP4, CD38, CACNG2, EEF1A2, NOP53, CHMP3, KIF23, TCF12, EXOSC10, AKT2, H1-5, PRKCQ, MLLT3, STAB2, PHLDA2, PPIF, PHB1, RIPK1, NCMAP, TRIM8, ZCCHC13, UBB, XPA, BEX4, INSM2, HRG, STING1, PIK3R1, MLXIPL, HLA-DRB1, CAMKK2, MAFF, AVP, SPEF1, BAG6, APOH, SOCS5, NRP1, UBAC2, FLOT1, NUP93, FLNA, SLC25A1, EML3, BAZ1B, BTBD10, FOLR1, GPHRA, BCL2L2, PM20D2, KIF12, FCGR1A, PITPNM2, RACK1, RUNX1, PTGS2, CYSTM1, SPTY2D1, MBIP, CHMP2A, MEGF9, SCARB2, SCAF8, SHANK3, RIGI, RELA, NPPC, COL5A1, POLB, RAB8B, FADD, ELOVL3, PFN4, GBA2, SNU13, CIAO1, TRIP13, TSPO, DDX23, BAZ2A, GRIK5, CCT7, DENND1B, PTBP1, PTGIS, ARHGAP4, APC, EPHX2, NEK7, GCKR, DCPS, MICALL1, ZFP36, CD40LG, GDF15, JAG1, DDX3X, ATXN10, LLGL2, MRPS14, ELOVL7, PSCA, CAPG, POLR1H, SETD2, PDCL, FGL1, ETS1, GNB3, RGS2, KIF3A, KIF20B, PAN2, FOSL2, SEC31A, CEP290, SPG11, N4BP1, SS18L1, LRIG2, PTPMT1, VPS37A, MAD2L2, PLA2G2A, KAT5, ATAD5, GSTA1, JARID2, PSMC6, SLC23A1, NKX3-1, GIPC1, IGF1R, ZSWIM8, SQSTM1, LPAR6, NDEL1, PTGFR, HELZ2, ERCC6, CD44, CHSY1, DHX29, DDX56, PINX1, MFSD2A, ZSWIM2, CRHBP, SLIT2, SUCNR1, SERPINH1, SMAD4, ARL5A, RC3H1, APOC2, RAB4B, B4GALNT1, VAPB, CER1, C1RL, PRKACA, PPT1, SLC28A1, GPLD1, TNFRSF13B, SEPTIN11, DHFR, LAMP1, VCP, HTR3E, ARR3, ATP23, ARSB, C1QTNF4, CFAP52, RAB7B, MAT1A, INCENP, CDC23, DYNLT3, NPHP3, PLPPR5, LAPTM5, GLRA2, CDKN2D, NOD2, BRPF1, RARA, CABS1, CHST14, ECI1, KIF5B, FOXO1, WNT5A, PARP1, SETMAR, NEK2, LIMCH1, E2F2, MT-ND3, ITGB8, OPTN, LRRC27, ARHGEF39, FGF13, NLRC3, USP28, CAMK2A, FGFR1, PDCD6, SIK1, PRNP, USP30, SMARCA4, NR1H3, TAP2, AVIL, EFNA1, SLC26A6, LIF, CNOT4, FEZ1, CCDC40, TNC, MICB, PDE6G, CAMSAP2, PGC, SARS1, KLF10, NEDD9, COLEC10, CD63, CLCN5, GSPT1, FAT4, GOLGA8Q, STN1, SMO, SERPINF2, BTBD8, LURAP1L, HOXA7, NSD1, CPLANE2, LRP4, NEO1, PTPN22, HEATR3, INPP5J, PLXNB2, DAB2IP, PTPRZ1, GRIN2B, RAB22A, ATOH8, MVB12A, CSTPP1, GATA4, CLIC1, BNIP3, MST1, PTPRO, BIRC3, LONP2, TBC1D8, RPL32, NKAIN3, PBLD, TRRAP, MDK, PPARA, DBN1, IL2RA, GATA2, ATP1A3, CTNS, ERBB4, SORBS1, NAT10, SDS, PPM1A, HDAC6, HGS, HOXD13, PRKAR1B, SEMA3F, NALF2, MYL12B, ITGB1, RNASE2, PIGM, DDX19B, MAPKAPK2, SLC18A2, GLS, MRPS12, REG1B, CXCL12, SLC9A6, HRAS, ATG5, ATP5ME, BTBD3, FOXI3, FAF1, MCTS1, IRAK1, STAP1, CAPN7, ATP6V0B, LRPAP1
